Paper: PMC6917647
Source: Rummagene, which extracts columns of genes from supplementary tables. Genes are given as human symbols even where the study used another organism, and not in the table's order.

Column: Table_1.DOCX-1-Gene
Caption: We curated a catalog of 199 neurodegenerative disorders and 311 associated genes (**Supplementary Table S1**)  Click here for additional data file
Genes (308): CYP2U1, ETHE1, DLD, TDP1, DRG1, KIF5A, SPART, TBP, SMN1, JPH3, TRPC3, APTX, CPAP, PMP22, GNE, GFAP, GBA1, SMN2, WDR62, GLA, FXYD6, REEP1, SMAD1, KCNK13, MCPH1, APOE, ATP1A3, TOR1A, SNCAIP, PSEN1, C9orf72, NODAL, PRODH2, FGFR2, TWIST1, UCHL1, GRIN2A, LRSAM1, HEXB, IKBKG, ATP6AP2, MSX2, ARSA, ARL13B, TGM6, CLN3, STUB1, ARSB, IDS, NIPA1, SNX14, HLA-B, FGF14, ATN1, ATXN10, CCT5, HSPB8, HSD17B4, SCO2, VCP, ATXN2, ATL1, AFG3L2, FUS, SURF1, VAMP1, SPG11, TMEM240, GAST, PPT1, GJC2, SPTBN2, NDRG1, PMPCA, CTSD, HYLS1, AMN, HPCA, CNBP, GALNS, CEP152, PRODH, ITPR1, SGCE, NDUFS8, CCDC88C, SCO1, PDYN, CYP7B1, FOXP2, ATM, SPG7, ASPA, OFD1, ARX, TPP1, VANGL1, GSS, DNAJC3, GUSB, COX20, PINK1, CC2D2A, NDUFV1, ATXN1, TUBA1A, PSEN2, ALS2, CLN5, FA2H, GLB1, NF2, ELOVL4, KCNN3, TTPA, LITAF, MTM1, TSC2, GNS, DDHD2, INPP5E, LRRK2, SLITRK1, PRKRA, APP, SLC1A3, ELOVL5, ZFYVE27, NLGN3, ATXN7, ANG, DMPK, EBP, SLC33A1, SIX3, COQ8A, FMR1, CLN8, SHH, EMX2, SLC2A1, IFRD1, ATP2B3, NAGLU, GRID2, PRX, DNM2, NLGN4X, NPC1, TGIF1, RAX, NAGA, NOL3, ABCD1, FIG4, ADGRG1, ABCB7, LMNB1, NDUFS1, FGFR1, CHRDL2, RNF216, RELN, EGR2, ELP1, BEAN1, BCS1L, MFN2, SLC6A4, SACS, NDUFAF2, PNPLA6, MTTP, ZFYVE26, SPAST, PRPS1, TCTN1, KCNC3, CACNA1A, PEX10, KCND3, ATP7B, NDUFS7, CWF19L1, NPHP1, EEF2, UBR4, GALC, HYAL1, PEX7, TIMM8A, SGSH, MED25, PPP2R2B, UBE3A, SNRPN, DNMT1, FOXH1, CEP290, SDHA, DYNC1H1, WASHC5, CLN6, TMEM216, PMEL, SOD1, HSPD1, PDHA1, HTT, UEVLD, NSD1, SH3TC2, OPTN, PSAP, SYNE1, SBF2, TGFB1, IDUA, CLCN1, CDKL5, PRKCG, RAB7A, GJB1, MYH2, HESX1, GLI2, NR4A2, CDK5RAP2, KIF7, B4GALNT1, BIN1, AARS1, HGSNAT, PHYH, PLA2G6, PLEKHG4, ELN, HPRT1, DNAJC5, SPG21, GBA2, STIL, THAP1, WWOX, SNCA, TMEM67, NDE1, ATP13A2, FGFR3, PRKN, SPRED1, SETX, ZIC2, KIF1B, ATXN3, TAAR6, RPS6KA3, NF1, GDF6, GDAP1, DDHD1, PRNP, STXBP1, AHI1, MPZ, NDUFA1, SEPTIN9, TCTN2, NHLRC1, VAPB, NOP56, AR, ATP7A, HTRA2, COX10, PQBP1, KCNA1, HSPB1, FMN1, ERMAP, SP110, SNAP25, TTBK2, NPC2, PARK7, SLC9A1, NEFL, NBN, TRPV4, FGD4, CYP27A1, PTCH1, NDUFS4, POLG, MTMR2, MFSD8, TSC1, FXN, SLC12A6, FAH, SLC9A6, ITM2B, RPGRIP1L, EPM2A, SLC1A6, TARDBP, LMNA, ASPM

Column: fnins-13-01324.nxml--Gene
Caption: relevance to the observed symptoms. These pathogenic variants were also confirmed by Sanger sequencing (**Table 1**)  List of pathogenic variants and related clinical findingsCMTX1EOADSPG4ALS10ARSACSSCAR8SCA11SCA14AD type 3, with spastic paraparesisSCAParkinson disease 8, Klippel-Feil syndrome 1Parkinson disease 8Renpenning syndrome 1SCA35LOAD
Genes (12): LRRK2, PSEN1, SPAST, TTBK2, TARDBP, PRKCG, TGM6, APOE, SYNE1, PQBP1, GJB1, SACS

Column: fnins-13-01324.nxml--Final_diagnosis
Genes (8): GJB1, SYNE1, SACS, TTBK2, TARDBP, PRKCG, SPAST, TGM6
